Source: Rummagene, which extracts columns of genes from supplementary tables. Genes are given as human symbols even where the study used another organism, and not in the table's order.

Genes (7): ACTB, AHRR, CYP1A1, CYP1B1, EDN1, IL6, TNF
Column: 12989_2015_99_MOESM9_ESM.xlsx-Sheet1-Unnamed_1

Paper: PMC4502610
